Paper: PMC13685402
Gene lists read by software from the paper's tables and supplementary files (Rummagene). Names were converted to human gene symbols, whatever the organism studied; row order is not kept.

Column: MOL2-9999-0-s007.docx-0-Protein
Genes (258): CALHM2, CREB3L3, SZT2, ALOX15, CLPTM1, ERLIN1, FOXRED2, GSDMC, CALHM3, STAU1, FKBP1A, SMG1, RTCB, MAP1LC3B, PABPC3, MCL1, NFS1, VDAC3, AKR1C4, IL6, ZBP1, TXN, PTEN, APOBEC1, SLBP, SMAD1, OS9, DVL3, PABPC1, ATF6, TGIF1, PABPC4, KPTN, NOX1, RIPK3, AKT2, RBM8A, UBE2G2, POLR2A, CDO1, EDEM2, ATF3, DDIT3, LPCAT3, PDRG1, BCL2, XIAP, TMEM43, CFLAR, ERLIN2, GNB4, IREB2, NGLY1, HELLS, HMGB1, NAIP, AIM2, STAU2, BLOC1S1, FADD, TRADD, RPL8, NPRL2, USP21, ATM, UPF2, RHEB, TRRAP, CHAC1, TRAF3, SNX13, NPLOC4, CHMP5, TNFRSF1A, NLRP1, FAF2, CALHM1, MAGOH, MAP3K5, NCBP2, AKR1C3, SCP2, SMG8, MAPK9, HRK, BNIP3L, NLRP5, ULK1, DPP4, CREB3L1, PTGES2, TGM6, RHBDF2, UPF1, TRAF5, PDK1, STEAP3, EDEM3, GNL2, SAXO6, SGK1, DDX17, COPB1, MAP1LC3A, TNF, FNIP1, CREB1, GSDME, DMRTB1, DDX5, DVL2, EIF2AK3, PAIP2, IKBKB, NBR1, NCOA4, RB1CC1, CNPY3, MAGOHB, NCBP1, HYOU1, POLR2D, SMG5, SPATA16, AKR1C2, ITFG2, ACSL4, CYLD, WDR24, LRRC59, PLA2G2E, ATF4, MT1G, SLC40A1, AKT1, TICAM1, TSC1, BRI3BP, BCL2L13, GSDMB, TMUB1, UVRAG, TAB2, PRRT2, IL18, ACSF2, DEPDC5, TP53, GSPT1, SAMTOR, CYBB, AKR1C1, TRAF2, SMG7, A1CF, USP19, CARS1, MLST8, DCP2, RPS6KB1, EDEM1, TLR4, HIF1A, MAGEB3, PNRC2, RUVBL2, GSDMD, NOD2, CYBA, PSMB2, SAT1, SREBF2, AUP1, RPL36, HMOX1, LONP2, LTB4R, TMEM201, FSD1L, XRN1, BIRC2, MRI1, SLC1A5, CHUK, BMP7, VCPIP1, TAB3, FTL, MAPK8, IKBKG, CASC3, COPS6, GPX4, FLCN, MOV10, RNPS1, PTPA, TRAF6, RHBDF1, SELENOS, SLC38A9, NLRP3, AKT3, CACNB4, FBXO46, MLKL, VDAC1, CS, SLC3A2, CREB3L2, RIPK1, WDR59, HSPB1, SLC7A11, ZNF384, PAIP1, XBP1, ATR, SEC13, DVL1, CISD1, ERN1, KEAP1, VDAC2, UBAC1, DHX34, ATP5MC3, FNIP2, BAP1, RUVBL1, RFK, TBC1D7, SMG6, NEK7, ZEB1, TSC2, KICS2, MBTPS2, SMG9, LAMP2, ABCA1, LOX, PIWIL3, TLR3, MBTPS1, CPVL, RNF183, PIK3C3, PPP1R15A, SEL1L, FTH1, PYM1, GSDMA, PSMB3, TNFSF10, RPL19, CISD2, TNFRSF10B

Column: MOL2-9999-0-s007.docx-0-Gene
Genes (453): RFK, UBAC2, SCP2, NOD2, ATG4A, CHAC1, GSPT2, SLC11A2, NPSR1, VDAC2, CLPTM1, EIF3C, ERN1, AMFR, AGER, AKT1S1, BNIP3L, RUVBL1, KEAP1, BCL2A1, MUC1, NEK7, FKBP1A, TRAF6, MAN1B1, MAGOHB, POLR2D, BCL2L13, LONP2, EIF5B, LAMTOR3, IKBKG, EIF3M, CNOT8, SEC13, RRAGB, HELLS, EIF4E2, MAPK14, CALHM3, BAD, GSPT1, TSC1, RHEB, STEAP3, SMG5, VDAC3, FSD1L, ATM, RBM8A, FBXO46, LAMTOR2, CREB3L3, NLRP3, CALHM1, TLR4, MAP3K5, IL18, TNFRSF10A, MLKL, SEH1L, DDX5, ACSL4, CASP2, FAS, AKR1C3, TAB2, PIK3CA, RTCB, NLRP1, EIF5A, ERO1B, GSDMD, ERLIN1, GABARAP, ATF6, AKT2, FTL, SLC40A1, EIF2B3, CISD2, LAMTOR1, LAMTOR4, FBXO6, FNIP2, EIF4EBP2, HM13, TP53, LAMTOR5, CREB3L2, PRKAA2, PTGES2, EIF2B5, EIF2B1, UPF3B, EIF2S2, EIF3G, TNFRSF10B, DEPDC5, DEFB129, TTI1, SAGE1, SLC39A8, CYLD, SLC7A11, KPTN, EMC2, GPX4, BMP7, ABCA1, SZT2, FAF2, TMEM43, PAIP1, NOX4, SKP1, POR, FDFT1, PABPC1, ATF3, CS, PGAM5, TGIF1, EPAS1, IL6, ETF1, SLC38A9, MKNK1, NOS2, PIWIL3, TNFSF10, DCP1A, DVL2, EIF2B4, MOV10, CASP8, TRAF2, EDEM2, HSPA5, EIF4A1, SYVN1, EIF1AX, TICAM1, EIF2S3, KPNB1, CARS1, TMEM201, EIF4EBP1, FOXRED2, RHBDF2, UFD1, HERPUD1, RIPK3, BCL2, BAK1, EIF4G3, EIF3H, EIF3B, RB1CC1, AIM2, DERL1, MEFV, ATG3, ZNF384, EIF4A2, MRI1, PTEN, PSMB3, ATG4C, PRKDC, AKR1C1, FNIP1, BBC3, RBX1, EDEM1, PABPC4, ERO1A, UPF1, SMAD1, XBP1, YOD1, EIF2A, TELO2, XIAP, MAGEB3, PRR5, MAPK1, EIF2B2, SMG9, NFS1, CREB3, STAU1, UBAC1, AKT3, RRAGD, CALHM2, DMRTB1, NUP133, TFRC, CASP10, CFLAR, SAXO6, ATG7, PLA2G2E, WDR24, EIF3I, EIF2AK2, FTH1, NAIP, RPL19, EIF4A3, PMAIP1, CASC3, MTOR, AMBRA1, SLBP, MAPK9, PIK3C3, GSDMC, CDKN1A, S1PR1, TBC1D7, SQSTM1, EIF5A2, HYOU1, RRAGC, EIF3A, GTF2A1L, TMUB1, PDRG1, SPATA16, TNFRSF1A, CACNB4, ATG101, HMOX1, BAP1, MCL1, BCL2L10, HIF1A, AKT1, SMG7, DEPTOR, GNB4, UVRAG, EIF4B, PDIA3, PSMB2, DDX17, ATG4B, GLUL, UBE2G2, BID, KICS2, STAU2, ATG16L1, EIF3K, RNF31, SAT1, EIF4EBP3, PYCARD, SKP2, RUVBL2, UBE4A, LTB4R, RPS6KB1, IKBKB, AIFM2, USP21, SMG1, MAPKAP1, TAB3, FASLG, HMGB1, CAMKK2, BNIP3, TRAF5, NPRL2, SEL1L, HSPB1, MIOS, SLC3A2, LOX, TRAF3, NLRP5, PRKCA, BIRC2, EIF2AK4, RPL36, CYBA, ZBP1, PRR5L, BCL2L11, NFE2L2, UPF3A, IREB2, BCL2L1, AIFM1, BCAP31, ALOX15, CASP5, MAP1LC3A, NBAS, SREBF2, XRN1, BIK, CUL1, SLC1A5, VCP, ATXN3, LRRC59, NCOA4, CP, RPTOR, DDIT3, CPVL, ERLEC1, TLR3, PABPC3, UPF2, PNRC2, FADD, IL1B, BMF, EIF4E3, ERLIN2, EIF1, MAP3K7, SELENOS, ATR, MAGOH, EIF4H, EIF3CL, FLCN, TXN, USP19, DVL1, CISD1, EIF3E, SNX13, MT1G, EIF5, DHX34, EIF3F, CASZ1, EIF2AK1, BOK, ACACA, ATG12, LPCAT3, SMG6, AKR1C2, MLST8, PYM1, TXNDC16, CDO1, NPLOC4, NCBP2, OTUD7B, AUP1, MBTPS2, EIF4E, DERL2, TSC2, DPP4, RIPK1, ATF4, CASP4, ITFG2, ATG13, CREB1, EIF4G1, EIF5AL1, DNM1L, EIF1AY, TNFAIP3, SMG8, A1CF, PAIP2, ATG5, FBXO2, COPS6, MAN1C1, BLOC1S1, RNPS1, RNF183, EIF2S3B, TRRAP, PPP1R15A, SEC31A, CYBB, TF, TNF, GNL2, GSS, NGLY1, NOX1, BECN1, EIF4G2, BRI3BP, CREB3L1, BCL2L15, EGLN1, TGM6, CNPY3, PPP2CA, PDK1, DCP2, EIF2AK3, APOBEC1, GSDMA, GSDMB, COPB1, POLR2A, AKR1C4, EDEM3, BIRC3, WDR59, VCPIP1, HRK, SGK1, SAMTOR, EIF3L, NCBP1, CASP12, RRAGA, BCL2L2, NBR1, DVL3, CASP1, CHUK, GSDME, MAP1LC3B, UGGT1, LAMP2, EIF3J, EIF6, RICTOR, BNIP1, RHBDF1, ATP5MC3, BAX, ZEB1, EIF3D, TRADD, ACSF2, RPL8, VDAC1, ULK1, ATG4D, HMGCR, EIF2S1, MAPK8, OS9
